Paper: PMC6240145 (part 1 of 16)
Gene lists read by software from the paper's tables and supplementary files (Rummagene). Names were converted to human gene symbols, whatever the organism studied; row order is not kept.

Column: EC-18-0329-s003.xlsx-PWS_miRNA_validated_targets-Unnamed_1; EC-18-0329-s003.xlsx-PWS_miRNA_validated_targets-Unnamed_2
Caption: Supporting Data 2
Genes (27): CRK, REL, PEDS1-UBE2V1, ADPGK, EEF2, NONO, PPP1R9B, BARHL1, ELOVL5, JRK, SETD1B, TYSND1, RARA, EPN3, TSN, ARCN1, FASN, TCAF1, TRAPPC1, SBNO1, TUBB4B, ZDHHC3, RHOB, MLLT6, POLR2I, NDUFA8, ADD1

Column: EC-18-0329-s003.xlsx-PWS_miRNA_validated_targets-Unnamed_5; EC-18-0329-s003.xlsx-PWS_miRNA_validated_targets-Unnamed_6
Caption: Supporting Data 2
Genes (10): POLR1A, TAF8, PLLP, GTF2E2, LTA, OAS3, PSMA4, GPBP1L1, DMTF1, IRF4

Column: EC-18-0329-s003.xlsx-PWS_miRNA_validated_targets-Unnamed_9
Caption: Supporting Data 2
Genes (99): USP31, GNB1, NCOA2, UTP4, TEPSIN, SMAD2, IRF4, FERMT3, ECSIT, BTG2, FOXJ3, KDM5C, KLHL28, CAPZA1, BCL7A, WBP1L, TRIB1, FLCN, CDADC1, ICMT, INTU, C5orf24, CASP3, CRK, NF2, HCFC2, CREBRF, THRAP3, SH3RF1, SLFN5, CARM1, MYL12B, SERTAD2, MOB3A, FRS2, C2CD5, MKNK2, B2M, PCLO, GDI1, MCU, RBM12, CEP68, NEDD9, CDC27, SCAF4, KMT2A, LYSMD3, PRDX1, PARP1, MRM2, HOMEZ, KIF1C, CRTC2, COA4, FKBP8, PISD, IRF5, SLC25A43, MLLT6, ADAM17, GANAB, CCDC88C, CHD4, GPS2, E2F7, CEP95, MED13L, CBR4, FRYL, FBXO11, REEP5, EIF3I, PCP4L1, DVL3, P2RX7, USP49, PRR3, MTHFD2L, PACS1, TMEM268, PHLDA3, LPIN1, FNDC3B, EIF2S1, ARID1A, SACS, SF3B4, NRBP1, DDX6, DRC11L, ASXL1, ZNF431, IGF2BP3, RNF38, AMIGO1, SLAMF7, TNRC18, FAM222B

Column: EC-18-0329-s003.xlsx-PWS_miRNA_validated_targets-Unnamed_10
Caption: Supporting Data 2
Genes (98): MED13L, CREBRF, ARID1A, CDADC1, NEDD9, BTG2, SERTAD2, IGF2BP3, USP49, REEP5, PHLDA3, SCAF4, MRM2, INTU, TNRC18, FLCN, WBP1L, SMAD2, MOB3A, MCU, ECSIT, PARP1, CASP3, C2CD5, GDI1, AMIGO1, TRIB1, FOXJ3, IRF5, KIF1C, CDC27, MLLT6, CEP68, FBXO11, MKNK2, LPIN1, DDX6, UTP4, NF2, FRS2, SACS, B2M, CRK, FRYL, CRTC2, KMT2A, FAM222B, PACS1, SLFN5, CCDC88C, PCP4L1, CAPZA1, MTHFD2L, PISD, LYSMD3, ICMT, CHD4, TMEM268, THRAP3, ZNF431, RBM12, USP31, BCL7A, SH3RF1, CARM1, KDM5C, E2F7, ADAM17, SF3B4, DVL3, TEPSIN, PCLO, EIF3I, P2RX7, C5orf24, CEP95, DRC11L, COA4, RNF38, FKBP8, NCOA2, NRBP1, ASXL1, IRF4, PRR3, KLHL28, HCFC2, GPS2, MYL12B, GANAB, EIF2S1, GNB1, FERMT3, PRDX1, CBR4, FNDC3B, SLC25A43, SLAMF7

Column: EC-18-0329-s003.xlsx-PWS_miRNA_validated_targets-Unnamed_13
Caption: Supporting Data 2
Genes (283): PTPN3, SUGP2, PTGFRN, BAZ2A, PER2, RBMS2, SALL1, ECT2, GTF2A1, E2F3, CELF2, BDP1, SMCHD1, PBX1, BCL2L11, ANKRD52, ZNF41, HNRNPAB, NISCH, SFPQ, NPTN, ARL5B, MAN1A2, CNIH1, PHC3, DIPK1A, WEE1, WWP1, DSTYK, RSF1, ZNF117, ALDH1B1, UBE2H, UBLCP1, KRTAP2-3, IGF2BP1, TRIO, SF3B3, AGFG1, DENND4C, PRKX, CSDE1, HNRNPA0, SKI, MAP3K2, RRN3, TMX3, ALYREF, UHMK1, GNL1, NADK, SEC24D, USP12, ARID1A, TMED8, IGF2BP3, EIF4H, MAPK4, IPO8, PSMD6, CDV3, TRAK1, EPHA7, TET3, ATP1A1, TNRC6A, CYB5D2, FGL1, EPG5, NELFB, HNRNPM, TNKS2, DBNL, PIK3R3, TSTD2, AHCYL1, SUSD6, TAOK1, MTDH, WDTC1, SYNM, RASA2, CDK6, ACVR2B, NHLRC2, BTG2, JUN, SETD5, ZNF675, C1orf52, SCAMP3, FBXO45, OAZ1, PTGFR, DHX36, LUZP1, HELZ, CHD9, YTHDF3, CSNK1E, TNPO2, UBR4, HSP90AB1, RNF2, TRIM65, SPEN, OSTC, BLMH, ENSA, FHIP2A, CYB561D1, LEMD2, MED6, LATS1, NCOA2, CEP44, RFC3, DUSP7, DTNA, RCE1, CPAP, ZNF107, CAMTA1, CERS2, CD164, CBFB, CDK16, LBR, ARHGAP17, TMBIM6, SRGAP1, TM7SF3, ZC3H12C, PAG1, TRPA1, PBX3, TM4SF4, NUP160, PARP4, DIP2C, C19orf25, CD63, AKT3, ATP6V1G1, CALM3, VANGL2, PPAT, SVIL, ZNF254, WNT2, HERC1, CTPS1, KLHL20, LMAN1, CANX, SLC52A2, HNRNPF, DAZAP1, INSR, RAC1, SON, BPNT2, MMS22L, PDIA6, RORA, RTN4, RNF103, HNRNPA2B1, CCDC47, TSC22D2, RNF149, SEC23IP, BTBD7, NDUFA13, VPS35, DCT, ATAD2, IREB2, HOXC6, KRIT1, SETBP1, ZNF275, NDUFB8, KRT80, NSMF, MARCKS, EFHD2, ELMOD2, CMPK1, OXSR1, KIAA1958, KLB, STAU1, DIAPH1, GGA3, SLC48A1, RSKR, B4GALT5, ZSWIM8, RBM8A, HMGA2, SYTL4, PJA2, JARID2, RAPH1, GLI2, UBXN2B, DOP1A, RGS5, AUTS2, SIPA1L2, ZMYND11, CUTA, CCDC186, PDS5A, DNAJB9, SFXN1, FBXO7, NIPA2, MANF, TNFSF14, NBEAL2, UBE3C, PDLIM5, BCL11B, PTP4A2, AFTPH, DNMT3B, TMEM97, PM20D2, APPL1, PGRMC1, PTGR3, CCND2, DCAF7, COPG2, HOXA10, KIF14, UBA6, C12orf57, WDR6, ATXN7L1, SLC25A24, GLYR1, RLIM, PCSK1, RACGAP1, SRRM2, DYNLL2, EMSY, TOB1, SUMF2, PHF13, CASP2, LCOR, TASOR, EEF1D, GPAT4, PHLDB2, FUS, WARS1, UBN2, H2BC21, NINL, PTPN12, UBAP2L, NOLC1, PPP4R3A, CCNA2, ESRRG, PKM, BRD3, SPTSSA, WLS, CLOCK, PTPRN, NUCKS1, WDFY2, TMED10, PFN1, ITGAV, TOP2A, SLC25A3

Column: EC-18-0329-s003.xlsx-PWS_miRNA_validated_targets-Unnamed_14
Caption: Supporting Data 2
Genes (283): ECT2, RORA, NINL, C1orf52, SVIL, ARID1A, PRKX, AKT3, DTNA, UBR4, PJA2, TET3, PDS5A, WWP1, RBMS2, TMEM97, DAZAP1, ELMOD2, ANKRD52, SUGP2, FBXO45, BCL2L11, ATAD2, MTDH, PAG1, GLI2, ARL5B, CDV3, TNFSF14, EEF1D, RLIM, PER2, ZNF107, NDUFA13, BRD3, BAZ2A, ATP1A1, AFTPH, DIPK1A, DCAF7, PTPN3, DOP1A, ZSWIM8, GLYR1, UBAP2L, TNRC6A, CANX, TRIM65, IGF2BP3, DCT, IGF2BP1, CEP44, TMED8, HERC1, MARCKS, RNF2, UHMK1, CHD9, SETBP1, MAP3K2, DHX36, WEE1, FGL1, UBA6, ZNF41, UBXN2B, KRIT1, SPTSSA, ITGAV, UBLCP1, CYB5D2, C19orf25, GNL1, ENSA, RNF149, RSF1, SUSD6, SYNM, PTGFR, PTPN12, CELF2, DBNL, RFC3, FUS, NSMF, SLC52A2, KIF14, CCND2, PM20D2, NHLRC2, HOXA10, WNT2, SCAMP3, RASA2, ACBD6, ATP6V1G1, SETD5, KIAA1958, HELZ, OXSR1, NOLC1, MED6, TNPO2, HMGA2, CPAP, BCL11B, NPTN, TOP2A, DENND4C, MANF, JARID2, HNRNPF, RCE1, AHCYL1, CALM3, CLOCK, HOXC6, ZNF275, SLC25A24, NCOA2, EIF4H, NUP160, CD164, MMS22L, ARHGAP17, AUTS2, ATXN7L1, LEMD2, OSTC, RTN4, CUTA, HNRNPA0, EFHD2, TMBIM6, ALYREF, H2BC21, NUCKS1, TRAK1, RRN3, KLHL20, SON, TMED10, CMPK1, HNRNPAB, MAN1A2, TM7SF3, INSR, CNIH1, RNF103, TSTD2, VANGL2, UBE2H, PTP4A2, LATS1, ZNF675, KRTAP2-3, SLC48A1, PBX1, E2F3, PIK3R3, BLMH, CAMTA1, AGFG1, SFXN1, NDUFB8, STAU1, TASOR, C12orf57, SFPQ, PBX3, CYB561D1, LMAN1, HSP90AB1, GPAT4, TRIO, JUN, NBEAL2, ALDH1B1, CASP2, TSC22D2, SLC25A3, OAZ1, PTPRN, TNKS2, LCOR, IPO8, SRRM2, CTPS1, LBR, PARP4, BTG2, NADK, DNMT3B, SUMF2, CSNK1E, UBE3C, PHLDB2, WDFY2, CCDC186, SRGAP1, YTHDF3, KRT80, UBN2, CCNA2, ESRRG, RAC1, PTGR3, PPP4R3A, CDK6, ZMYND11, B4GALT5, IREB2, PPAT, SIPA1L2, ZNF254, SEC24D, ZC3H12C, CSDE1, PHF13, TM4SF4, WLS, SKI, NELFB, PGRMC1, SALL1, VPS35, FHIP2A, TMX3, PSMD6, TAOK1, GGA3, KLB, PDIA6, WDTC1, NIPA2, DUSP7, DIP2C, PCSK1, TOB1, DYNLL2, HNRNPA2B1, WDR6, LUZP1, CFAP206, BTBD7, EPHA7, PDLIM5, EPG5, GTF2A1, CDK16, USP12, CERS2, BDP1, RGS5, CD63, EMSY, FBXO7, PFN1, ACVR2B, SF3B3, HNRNPM, BPNT2, PHC3, SYTL4, TRPA1, NISCH, SMCHD1, APPL1, SPEN, RSKR, RACGAP1, PKM, CCDC47, DIAPH1, CBFB, WARS1, DNAJB9, MAPK4, COPG2, DSTYK, SEC23IP, PTGFRN, RAPH1

Column: EC-18-0329-s003.xlsx-PWS_miRNA_validated_targets-Unnamed_17
Caption: Supporting Data 2
Genes (304): USP34, MAST4, TDRP, PURA, NSD2, CDV3, SQSTM1, NSD3, WDR77, LENG8, ADGRL1, TUB, SELENON, IL6ST, WDFY2, PIK3R3, SLC25A10, RAB5B, RBM14, CAPNS1, ARHGAP29, ATP13A3, HERC1, TNPO2, RAPGEFL1, AHNAK, CAND1, SCAMP3, TMEM230, B4GALNT4, PTPRF, ERCC1, HOXA6, YTHDF3, MRPL24, CRNKL1, EXT1, NEXMIF, KIAA1958, MYRF, CLIC5, RPS19, ZNF618, LZTS3, CLN6, NUP98, CERS2, ANXA6, SLC34A2, EGR1, SIPA1L2, ZSWIM8, SLC25A24, RTN4, WNT2, GOLGB1, TRAK1, KLHL1, DIAPH1, NELFB, SOAT1, PRRG1, SHC1, AP5B1, NOL4L, ZNF445, PCSK1, TRIM11, FNBP1L, PTDSS1, KLHL21, ZBTB18, CANX, PHKG2, MANF, ARHGAP17, UBAP2L, ARHGAP11A, UBE3C, MARCKS, S100A4, AZIN1, ELMOD2, DPP8, CNEP1R1, SKAP2, BTG2, GPRC5B, RNF11, DBNL, MAPK8IP2, STX16, SF3B1, ISOC2, ZNF281, EEF1D, ABHD14B, DYRK2, STARD8, CLASP1, DSP, STAT6, NPAT, ATN1, MBD3, GGNBP2, DGCR2, OGA, JUN, IVD, ARF3, PPP1R15B, MGST3, RBM26, UBLCP1, HOXD1, DTNA, TET3, NHLRC2, INTS15, CCDC186, C16orf96, PROSER1, PAPOLA, DUSP22, IPO7, CDK16, DIPK1B, CALU, UQCRC1, VGLL4, HPS5, ECT2, BEX1, LAPTM4A, SPPL3, CYB561D1, TFCP2L1, NCK2, H6PD, ELK4, BAZ2A, BMF, HSPH1, PDLIM5, SEC31B, DBF4, SMARCC1, ESD, TNRC6A, ASXL2, RAPH1, RACGAP1, DYRK3, RAP1GAP2, BLMH, CASP2, ACVR2B, HIVEP3, ZNF484, E2F3, LMNB2, ZBTB47, WDR43, ALYREF, SUSD6, CDS1, H2BC21, CEP85L, PABPC4, FKBP10, CFAP70, RNASEL, HES6, IGF1R, DYNLRB1, NSMF, HOXC9, TUBB, HIPK1, LCLAT1, NRARP, TSC22D2, CSNK1A1, OAZ1, NRIP1, REV3L, KLHL20, MIF4GD, CCND2, FAM120A, HIP1, DNAJC13, PHLPP1, SVIL, PPP1CC, KRIT1, APAF1, ANXA11, RPL32, BDP1, MINK1, ITGAV, PPY, MED6, FAM120B, CARD10, RELA, TIMP1, ATXN2L, AHCYL1, YIPF5, NACC1, PIGO, PPRC1, RAD9A, LNPEP, HNRNPU, HOXA10, PTBP1, TASOR2, TMEM250, NFAT5, RCE1, AKAP9, ATF7IP, CRTC1, RIT1, AGFG1, HELB, NCBP3, NAT9, PGBD4, RNF149, LARP4B, ZNF629, CAPRIN2, DYNLL2, SEC23B, DCAF8, NCOA2, CDK6, NUCKS1, RILPL1, NR4A2, BAMBI, RLIM, CPD, SYT11, ELOVL1, SCAF4, RAD54L, GFPT1, CS, TJP2, OXSR1, RPL22, GTSE1, GNAS, PPP1R37, ZNF41, RUBCN, COL6A1, CCT7, CCDC127, OSTM1, MYO6, SFXN1, DMTN, IRF3, IDS, CLOCK, ZDHHC11, FDXR, CSNK1G1, BCL2L11, RABL6, ALDH6A1, RANGAP1, ZNF275, IRS4, DCAF7, NACA, MAP4, MID1IP1, WDR6, SFPQ, WASF2, ARID2, KMT2D, KIAA0930, DEK, SETD5, AP1G1, PHACTR1, IGF2BP3, TMEM263, AUTS2, SYNGR2, ATE1, TIMM21, TRAPPC8, TSPAN3, PCDHGA4

Column: EC-18-0329-s003.xlsx-PWS_miRNA_validated_targets-Unnamed_18
Caption: Supporting Data 2
Genes (305): ARHGAP29, ZNF445, NOL4L, RPS19, SEC23B, RILPL1, TMEM263, CS, ZBTB47, TRAK1, LARP4B, RCE1, NELFB, ZSWIM8, HNRNPU, SOAT1, EXT1, RPL32, CDK6, GFPT1, PCDHGA4, DCAF8, SPPL3, AKAP9, FAM120B, SCAMP3, ASXL2, KLHL20, ITGAV, HOXC9, DBNL, HPS5, CSNK1A1, PPRC1, ATE1, RANGAP1, AZIN1, FKBP10, H6PD, ZNF41, RAPGEFL1, ANXA11, OAZ1, CAND1, SF3B1, LENG8, DYNLL2, H2BC21, WDR43, CERS2, PDLIM5, DYRK2, TRAPPC8, WDR6, ARID2, PURA, ARHGAP11A, UQCRC1, PROSER1, DYRK3, KIAA0930, NRARP, ATF7IP, AP5B1, IL6ST, PTDSS1, ESD, OSTM1, MRPL24, HOXA6, CCDC186, CCND2, ZBTB18, IPO7, IGF2BP3, RABL6, ABHD14B, ZNF484, MGST3, NFAT5, RBM14, SUSD6, SFPQ, ACBD6, SIPA1L2, SETD5, TIMP1, ADGRL1, RAPH1, DPP8, RAP1GAP2, ZDHHC11, YIPF5, MIF4GD, NSD2, ARHGAP17, WDR77, MBD3, PHLPP1, DEK, IVD, BEX1, HES6, COL6A1, RAB5B, CEP85L, CNEP1R1, DCAF7, LNPEP, BDP1, MANF, GOLGB1, FDXR, PAPOLA, ANXA6, SCAF4, RAD9A, ALYREF, SYT11, LMNB2, ZNF629, CAPRIN2, S100A4, CRTC1, APAF1, LZTS3, UBE3C, EGR1, PIK3R3, GGNBP2, RAD54L, OXSR1, TNPO2, BMF, CCDC127, RNASEL, CARD10, CLIC5, MAP4, MAPK8IP2, IRF3, TET3, FAM120A, RPL22, CASP2, ZNF618, STAT6, C16orf96, DBF4, SYNGR2, BTG2, LAPTM4A, NEXMIF, NR4A2, ELK4, IGF1R, PPP1R15B, ELOVL1, KMT2D, ECT2, MINK1, SQSTM1, HSPH1, ARF3, JUN, SLC25A10, BAMBI, NACC1, DYNLRB1, UBLCP1, RBM26, CANX, TFCP2L1, TUB, TDRP, DTNA, NSD3, CLN6, SKAP2, NUCKS1, DSP, CALU, HELB, CYB561D1, PPP1R37, BLMH, B4GALNT4, IDS, ISOC2, MED6, ELMOD2, DMTN, NHLRC2, CDS1, RNF149, CPD, GPRC5B, DIAPH1, PTBP1, SMARCC1, TJP2, GTSE1, PCSK1, PIGO, AUTS2, CLASP1, BAZ2A, HOXA10, TIMM21, TUBB, YTHDF3, CSNK1G1, CRNKL1, HIPK1, RIT1, TSC22D2, E2F3, ACVR2B, BCL2L11, NAT9, DNAJC13, RUBCN, TNRC6A, ATP13A3, TRIM11, NCOA2, USP34, CLOCK, AHCYL1, MID1IP1, KLHL21, CFAP70, UBAP2L, ATXN2L, EEF1D, MAST4, INTS15, AHNAK, ZNF275, NACA, STX16, SVIL, WNT2, PABPC4, NUP98, PPY, PHKG2, TMEM230, NCBP3, HERC1, KRIT1, CDK16, CCT7, SLC25A24, RELA, TASOR2, RACGAP1, NCK2, DIPK1B, TMEM250, HIP1, ATN1, GNAS, PGBD4, RTN4, ZNF281, KLHL1, FNBP1L, SFXN1, HIVEP3, MYO6, CAPNS1, IRS4, SHC1, DGCR2, PHACTR1, SELENON, NRIP1, MARCKS, OGA, SLC34A2, PPP1CC, VGLL4, TSPAN3, PTPRF, NSMF, REV3L, KIAA1958, AP1G1, DUSP22, STARD8, AGFG1, MYRF, WASF2, WDFY2, ALDH6A1, PRRG1, HOXD1, CDV3, ERCC1, NPAT, RLIM, RNF11, LCLAT1, SEC31B

Column: EC-18-0329-s003.xlsx-PWS_miRNA_validated_targets-Unnamed_21
Caption: Supporting Data 2
Genes (50): BBC3, SCRT1, LRRC15, ANPEP, KRTAP4-4, TRIM48, NAB2, ARHGAP1, TNFAIP1, ANOS1, INA, SOBP, TMEM129, TLX3, ASCC2, SOST, LGI3, KLK9, SLC39A7, RCN3, ST6GALNAC1, PLEC, NLGN3, PRR22, C22orf42, C10orf90, SDR42E2, ST6GALNAC4, GPS2, GRIN1, NUPR1, ALX4, SSH3, INS-IGF2, GOLGA6L6, ERVFRD-1, CYP4F22, HS3ST3A1, C1orf21, ERVV-2, SYNGAP1, TRIO, RASAL3, DET1, CTBP1, ROR1, NFIX, PAX2, ZBTB32, MAN1C1

Column: EC-18-0329-s003.xlsx-PWS_miRNA_validated_targets-Unnamed_22
Caption: Supporting Data 2
Genes (48): RASAL3, C22orf42, HS3ST3A1, MAN1C1, ANPEP, TNFAIP1, PRR22, LGI3, ERVV-2, DET1, CTBP1, BBC3, ALX4, PRR36, NAB2, SOST, NUPR1, ROR1, LRRC15, SDR42E2, PLEC, GRIN1, KLK9, SOBP, ST6GALNAC4, TRIO, ANOS1, CYP4F22, RCN3, INS-IGF2, NLGN3, SSH3, INA, SLC39A7, ARHGAP1, SYNGAP1, TRIM48, KRTAP4-4, ERVFRD-1, C10orf90, ASCC2, ZBTB32, ST6GALNAC1, NFIX, TLX3, C1orf21, PAX2, TMEM129

Column: EC-18-0329-s003.xlsx-PWS_miRNA_validated_targets-Unnamed_26
Caption: Supporting Data 2
Genes (407): CNOT12, PHF13, KIF1A, PLPPR2, POLR1A, SACK1F, TRIO, KRT39, POP1, KARS1, FERMT1, VAMP2, URB1, CACNA2D1, SOAT2, SRSF3, RAPGEF2, SYVN1, DBF4B, CD68, TMA7, IGF2BP1, MEGF11, S100A7A, THSD4, ZNF821, AMIGO1, TLN1, IL21R, DERL3, TMEM129, DNAH3, NAV3, CTDSPL, ZEB1, MPP2, KIF17, BCL6, TMED7-TICAM2, ZNF789, NAV2, POGK, CSNK1G1, MROH1, ARMCX3, RNH1, DDX3X, QKI, LTB4R, CCL22, LRAT, DDX49, KCNH5, GLIS1, KPLCE, SETD1A, SAMD14, IPO4, NTRK3, TMED7, CAMK4, TATDN1, CSRNP3, VSTM4, FBXO10, RDH11, FCGBP, NOTCH4, CACNA1E, HGH1, ATG9A, ZFC3H1, MTHFR, GPR137, STK25, ZNF593, OXSR1, DORIP1, DGCR2, TG, ATF7, FOXN3, UBE2G1, GAPT, GFAP, PCBP4, ACTG2, SCARF1, FTO, ERV3-1, GHRHR, BOD1L1, RBM28, CBX5, EEA1, GABRR1, SNX30, FAM227A, C5orf63, SENP3, NCKAP1L, ILRUN, GATAD2B, SF1, SYT6, CDH10, DTNB, RHBDF1, MAGED2, ZNF185, ELAPOR1, ST8SIA2, FOXJ3, ESRRG, HYCC2, CNIH2, GMNC, DPEP2, NAV1, ZFYVE26, TMEM116, VASH1, MEDAG, RTL8B, SCUBE3, MDGA2, PTEN, GPS2, CSF1, DGKA, ZNF142, ECE2, MFGE8, SMYD4, CD151, KLK6, ARID4A, PDE4B, SLN, CYYR1, RABL2B, CFL1, TCF19, TMEM222, ACO1, XRCC3, STARD3, DCAF8L1, CHDH, G6PD, KRT19, WASHC3, MSMP, FRYL, SLC2A6, PLEKHH3, FAM53C, NT5M, GSE1, SLC23A3, DCTN3, FOXP1, PHLPP2, PLEKHM1, MTA3, KPNB1, SLC5A11, CBLN3, INHBB, IL2RB, DAB2IP, DNMT1, APBB3, CPEB2, SLC30A7, ARHGAP19, KCNMA1, PLP2, DRC5, F13A1, PRKD3, PATL1, MUC12, SAP30BP, SERTAD4, ZNF207, TGIF2, MTCL2, PRELID1, TOGARAM2, TSPAN5, NPTXR, PLCB3, EDAR, IFT122, PPARGC1A, PAG1, CFB, PPP1R1B, NUTM2D, GALT, QTMAN, NRIP3, STAT2, BRD10, KLK12, PEAR1, SAMSN1, DCUN1D3, PPP2R3A, GORASP2, BIRC6, HIP1, CDH1, BCL11B, HPS4, MAP1B, FAM193B, ATRIP, USP31, TRABD2B, PGR, ATG7, ALDH1L1, ASAP1, TEAD3, GRIK3, NECTIN1, LONRF1, EEF1B2, PDE3A, SSH2, TMEM154, SLC22A6, PHB1, SAMD12, TSEN2, L3MBTL1, CHRD, PLEKHG4B, KLF12, MYO5C, PSMC3IP, CCNI2, RTL8A, PABPC4, CRTC3, ANK3, LPXN, SEZ6, NKAPD1, NOVA1, RB1, BCL2, LGI1, CCDC38, SPATA7, TSPAN3, HYDIN, AVIL, ZNF445, KLHDC10, PLXND1, NALF2, SYN3, EPHA1, WDR7, SNRNP40, NAA30, SLC9A5, GTF3C4, DST, ANGEL2, SIGLEC11, TMTC2, TMEM63C, MRGPRX3, MYO9A, SH3PXD2A, RAB35, GID4, SEPTIN6, CAMK2A, LIN54, ADRM1, SLC39A1, NFAT5, RAB27B, STUM, SAP30L, NFE2L1, NDST1, RIC3, IL11RA, SLC38A12, ANKMY2, FSTL1, HS3ST3B1, MTURN, CELSR1, RASA2, FAM76A, RNF217, PCDH15, DISP2, GYPE, TFAP2A, TPD52, MBTPS2, EI24, FOXN2, KCNJ9, C1orf116, GAN, DGKI, CCSER2, DHX30, OSBPL8, BLOC1S1, TMUB2, SHROOM4, NFATC2, MRPL33, VAC14, ZNF286A, ABCG4, GTPBP1, ZBTB44, GGCX, PPP4R1, HCN3, GPRIN3, CHAD, FRMD7, CCL23, DYNLL2, DERL2, B3GNT4, SLC22A11, FBXO11, BNC2, PLXNB1, TENT5B, BSN, ARIH2, PHF19, POLE, NAGPA, ZNF561, CACHD1, STRIP1, ASXL1, SRRD, HBEGF, ATM, HNRNPM, VWCE, JADE2, PDPK1, EFS, PGLYRP2, USP54, BAZ2A, TRIM67, CRY2, L3MBTL4, SDK2, BRAF, AKAP5, SCN2B, ZNF740, ACP2, ESX1, SET, CHST14, BICD2, HPGDS, KSR2, KCNC4, TMEM185A, KCNB1, IRGQ, AMOTL2, UBE2W, TPTE, AGPS, SOSTDC1, DNAJC10, RPS6KA3, MON1B, EPHA5, RBM23, UNC13D, DNMT3A, NPSR1, HEMK1, AMBP, TSPAN14, ZNF773, MRTFA, ETV5, GALNT7, PEF1, NUTM2G, GPATCH8, KDM6A, PPP1R12A

Column: EC-18-0329-s003.xlsx-PWS_miRNA_validated_targets-Unnamed_27
Caption: Supporting Data 2
Genes (402): FRMD7, TMEM129, QKI, CACNA1E, EPHA1, SCN2B, NAA30, NFAT5, POLR1A, DHX30, PLXNB1, TSPAN14, NPTXR, ARIH2, BCL2, NT5M, DPEP2, ZNF561, EPHA5, RAB35, EEA1, BCL11B, ILRUN, PATL1, MFGE8, KLHDC10, DTNB, DGCR2, ZNF207, IPO4, CYYR1, AGPS, CELSR1, RBM28, PPP2R3A, GAPT, LRAT, THSD4, GAN, RAB27B, FAM193B, SHROOM4, ZNF185, TOGARAM2, FSTL1, TMED7-TICAM2, SNRNP40, SERTAD4, FERMT1, CHAD, AVIL, CDH1, ATF7, DNAH3, PDE3A, MAP1B, POP1, KCNJ9, RIC3, VASH1, SEPTIN6, POLE, GMNC, PEF1, GLIS1, PPP4R1, TG, RB1, SOAT2, ZFC3H1, UBE2G1, SH3PXD2A, PHF19, GORASP2, MROH1, CRY2, LONRF1, PLEKHM1, DORIP1, RNH1, SENP3, ACO1, TEAD3, HIP1, SDK2, CCNI2, GRIK3, NOVA1, OXSR1, DYNLL2, PLP2, GHRHR, AKAP5, CFB, LIN54, PPP1R12A, EDAR, CHST14, TMEM116, C1orf116, S100A7A, VAMP2, CSNK1G1, ZNF142, PCBP4, SLC39A1, UBE2W, B3GNT4, MDGA2, CSRNP3, MSMP, DCAF8L1, TRIO, ANKMY2, ZNF773, MBTPS2, TATDN1, ATG7, BSN, NCKAP1L, PPARGC1A, DERL3, GPR137, FOXP1, ALDH1L1, BCL6, FOXJ3, SLC5A11, C5orf63, NOTCH4, KLK6, PGLYRP2, CCDC38, AMBP, LTB4R, GPATCH8, STAT2, KPNB1, MYO5C, ATM, HPGDS, GTF3C4, ACTG2, SYVN1, TGIF2, CRTC3, SACK1F, DST, KLK12, DISP2, HGH1, DNMT3A, CNOT12, GALNT7, FAM53C, IRGQ, IFT122, CBLN3, DERL2, ZEB1, ACP2, ASXL1, ZNF445, VAC14, CD68, FBXO10, GALT, DDX3X, ADRM1, SSH2, LPXN, ESRRG, DGKA, ZFYVE26, URB1, SLC2A6, ZNF593, BOD1L1, PPP1R1B, WDR7, APBB3, DDX49, DNMT1, KSR2, KCNH5, NAV1, BRAF, MEGF11, TMEM63C, KCNMA1, AMOTL2, DCTN3, STRIP1, GABRR1, NFATC2, RASA2, MTCL2, CFL1, ATRIP, TCF19, NFE2L1, SF1, EFS, STARD3, PLCB3, NTRK3, GPS2, MTURN, POGK, NPSR1, FRYL, CD151, KIF1A, ELAPOR1, PSMC3IP, CCSER2, L3MBTL1, PDPK1, USP54, BIRC6, PDE4B, WASHC3, RTL8A, SLC38A12, SLC9A5, CPEB2, FAM76A, SMYD4, NKAPD1, CSF1, KCNC4, CHDH, KPLCE, ARID4A, ABCG4, FBXO11, TENT5B, EI24, ESX1, MYO9A, KRT19, PRELID1, ZNF740, ERV3-1, SLC30A7, AMIGO1, ANGEL2, GATAD2B, ARHGAP19, CNIH2, MON1B, ST8SIA2, PLEKHG4B, NDST1, TFAP2A, ATG9A, GGCX, PHF13, PABPC4, XRCC3, TMEM154, SLN, FOXN2, SYT6, GID4, NAV2, SRSF3, CHRD, KLF12, PTEN, SETD1A, SAMD12, TRABD2B, GPRIN3, STK25, HS3ST3B1, MRPL33, RPS6KA3, BNC2, MTHFR, PRKD3, SAMD14, FTO, PAG1, SCARF1, SRRD, HEMK1, MAGED2, TLN1, SLC23A3, RABL2B, DGKI, EEF1B2, HYCC2, HCN3, PEAR1, VSTM4, KRT39, VWCE, BAZ2A, G6PD, FAM227A, TMED7, PHF24, FOXN3, PHB1, BRD10, KIF17, RNF217, LGI1, JADE2, DRC5, PGR, HNRNPM, TSPAN5, ARMCX3, IL11RA, HBEGF, SAP30L, NUTM2G, CBX5, CAMK2A, ZBTB44, NAGPA, PLPPR2, HYDIN, L3MBTL4, GFAP, SAP30BP, CDH10, INHBB, RDH11, GYPE, NAV3, CAMK4, NRIP3, KARS1, STUM, ZNF821, CTDSPL, RTL8B, TMEM222, MRGPRX3, GSE1, MUC12, DBF4B, TPD52, OSBPL8, ZNF789, UNC13D, ANK3, TSEN2, ASAP1, TMA7, NUTM2D, MTA3, KDM6A, SET, HPS4, SIGLEC11, MEDAG, RBM23, BICD2, SLC22A11, PHLPP2, RAPGEF2, RHBDF1, TMTC2, NALF2, QTMAN, SAMSN1, IL2RB, F13A1, CACHD1, DNAJC10, USP31, IL21R, SYN3, CCL22, KCNB1, SOSTDC1, MPP2, SNX30, ETV5, PLEKHH3, MRTFA, SEZ6, TSPAN3, SLC22A6, DAB2IP, TRIM67, SCUBE3, PCDH15, GTPBP1, ECE2, DCUN1D3, CACNA2D1, SPATA7, NECTIN1, TMUB2, IGF2BP1, PLXND1

Column: EC-18-0329-s003.xlsx-PWS_miRNA_validated_targets-Unnamed_31
Caption: Supporting Data 2
Genes (416): EXTL2, LARGE1, ITGAM, LIX1L, CBFB, GRIN2B, ZFHX3, CNKSR3, MMP16, EPHA7, INTS9, BCORL1, APOBEC4, C22orf42, PURB, CBL, ANKRD45, FNDC5, PPP1R3A, PAK3, HCN3, HEBP1, PRDM1, RTTN, TBC1D5, PABPC5, TSHZ2, LANCL3, VPS39, ZNF460, NCR3LG1, TPM3, DNAJB14, ZKSCAN1, ZNF208, SSTR1, NOVA2, MIB1, CCNY, ITGAV, LSAMP, KLB, SACK1F, CNOT6, DPH6, STK40, FBP1, TACC2, SON, PPARGC1B, RNF175, FOXF1, GABRR1, MSL1, LRRC59, HDHD2, KAT6A, PPP6C, CHD4, CD55, CCR4, CHCHD2, SALL2, PPIP5K2, ATP6AP1, STK24, MEI1, CGA, TNR, APH1A, RNFT2, KCNA1, SLC24A5, ARPP19, HIVEP1, RAD1, TBC1D10A, ATXN7, LHFPL2, FKTN, SPRED1, UBE2Q1, SRP54, CSN2, DNAJC1, HEXIM1, SLC4A2, EYA3, PEX5L, NOVA1, ZC4H2, SP6, MRPS14, ZFP91, CKMT2, RPS6KA3, RAB30, ZNF429, CRACD, BORA, SLC7A8, KIDINS220, HEBP2, SCIMP, VAX1, RBIS, PYCR2, ZNF669, SH3PXD2A, CDC42SE1, LRRC8C, ISCA2, PCGF5, C2CD5, EGR3, HAPLN3, CPM, CS, FHIP1A, PTPRT, PAX8, MARCHF8, DACH2, CCDC127, RPRD1B, SART1, ENPEP, CCDC141, KLF10, TOMM20, C1QL3, COP1, ENOPH1, UBN2, CDH26, STK4, ARFGEF2, ARPC4-TTLL3, NFATC3, FBXL3, HOXA2, SLC13A3, ATP8B2, ADAMTS2, LINGO1, TULP4, GPR37L1, THAP2, SHISA7, TFAM, MSL2, DCDC2, SUPT3H, RETREG3, MESP2, PKNOX2, SYPL2, BTRC, GAP43, SNTA1, ZNF845, POFUT3, KRT1, TPST2, NOTCH2, GJC3, PXT1, DCX, CPEB1, XKR4, RAPGEF2, PRRT2, SACK1A, SPRYD4, SHBG, PATL1, RUNX1, SLC4A1, WNT2B, USP49, PNPT1, CERS6, STK3, C20orf96, KCTD13, KIR2DL3, RXRA, ABCA5, HORMAD2, MTMR4, ST8SIA2, PRTG, CHD9, AMIGO2, SDK1, DYNC1I1, CDC14B, DZIP3, AMMECR1, THOC2, KCNN3, LDLRAP1, LCE1E, SAMD12, IL18BP, TSPAN14, SHROOM2, OLA1, TMEM116, POU2AF1, ZNF284, KCNJ13, KIF3C, GPX6, COL12A1, KCTD16, NFAT5, ENPP6, INO80D, CEP170, MEIS1, TUBD1, TRIM58, NTRK2, TPM1, SLC45A2, TDRP, EPM2AIP1, TEX35, PHACTR4, SLC24A2, NAA50, SFTPA2, RTKN2, TAOK1, RUSC1, CEP192, ALKBH5, SYP, PLXNA4, ZNF384, RBM28, OCRL, LIN28A, TMEM164, LENG8, TENM1, OXSR1, PTGER3, UBE2A, AJAP1, RAB8A, RNASE4, AMIGO1, AAK1, CLVS1, FRYL, SGTB, VGLL3, KDELR2, NPL, NXF1, ZNF814, ZNF337, NUFIP2, KNSTRN, PRMT8, LAMA5, RBM44, LRRC15, ZNF664, PPP1R18, SNAP23, SYT15, IQSEC2, EFHC1, ZNF391, TESPA1, MAPKAPK5, KMT2A, SUPT7L, NHEJ1, PLA2G4F, LRP6, PICALM, MECP2, OFD1, TRIM67, SPOCK1, VSX1, PRRG3, ADAMTSL5, SLITRK1, CLUL1, ATP1B2, ERO1A, NOL6, ERLIN1, ZC3H6, ARPP21, SPMIP4, PHC3, TSLIG2, ATF7, IRS2, STARD13, SWT1, HPS1, ZNF618, CDSN, HDAC8, PRLR, BTF3L4, PPP2R5E, MED13, NKX3-2, IGDCC4, FMN1, PIM1, SYT2, DNAJC19, PRDM16, LGI2, TMEM178B, COBL, PAPOLB, FAM204A, TMEM273, SPATA6L, ERVV-1, STAMBP, IKZF4, CDYL2, RPAP2, SESN1, NPAP1, TOPORS, SUPT16H, FAM234B, YIPF6, ATP6V1A, SCD, ZDHHC9, RCOR3, ATG2B, FYB1, WWTR1, ZBTB7A, MCU, MS4A1, DOK3, NFATC4, MPIG6B, MPO, NF1, CHSY1, HOXC10, CCN6, RSPO2, CSRNP3, PIANP, FAM78B, SREK1, CD40LG, C2CD3, RNF125, UBTD2, CD46, TPO, CNNM2, DPP4, ZNF584, CAND1, PDE12, GCSAML, SLC17A1, TCF4, TMOD1, GPSM2, CD93, BRK1, G6PC1, CLCN3, CD38, FAM186B, LHX4, REPS2, ZIC5, PLEKHS1, SDHC, CORO2A, GMFB, MTCL2, LRRC27, EIF3J, DBNDD2, C11orf91, CHRM3, IFT52, GIMAP1, BRD4, LYVE1, PNMA2, PRRC2B, NPNT, DIAPH1, NCOA4, WIPF1, SFTPA1, SCN8A, SOX11, COL5A3, SLC7A2, CMC1, ARHGAP42, DNAJA1

Column: EC-18-0329-s003.xlsx-PWS_miRNA_validated_targets-Unnamed_32
Caption: Supporting Data 2
Genes (414): SHBG, SSTR1, SNTA1, RETREG3, PPP6C, OLA1, TRIM58, ZC3H6, TCF4, CNNM2, FYB1, TSLIG2, CSN2, ZBTB7A, SYT15, SALL2, ST8SIA2, CDH26, FAM204A, PPP2R5E, RAB30, NCR3LG1, CCDC127, ANKRD45, KLB, MPO, NPAP1, DNAJB14, ZNF337, SP6, RPAP2, UBE2A, SPRED1, SLC17A1, SCD, CDC14B, INO80D, SLC24A5, BRD4, SHISA7, DCX, HEBP2, COL5A3, WNT2B, HPS1, SHROOM2, DOK3, DNAJC19, PPIP5K2, KCTD13, ERLIN1, PDE12, TPM3, EFHC1, USP49, SLC7A8, IQSEC2, PRLR, LHFPL2, SDHC, KCTD16, ZNF669, CCR4, SH3PXD2A, AMIGO1, TDRP, ARPP19, SPOCK1, UBN2, OFD1, MSL2, UBTD2, CPM, CGA, PHC3, CD46, PTGER3, INTS9, TMOD1, REPS2, MTMR4, PURB, FAM234B, SYP, PRRT2, DBNDD2, LRRC59, NFATC4, TPM1, NFATC3, CRACD, TMEM273, IFT52, LARGE1, NOVA1, PRRG3, SLC7A2, TMEM178B, DPP4, GAP43, LGI2, ZC4H2, CDSN, KMT2A, ARHGAP42, RNASE4, RNFT2, SART1, ABCA5, CRYBG1, RTTN, G6PC1, ZNF584, RTKN2, PCGF5, TUBD1, LCE1E, C11orf91, ZNF391, COP1, LIN28A, CPEB1, ZNF460, GIMAP1, STK40, MEI1, RAB8A, NPL, MED13, ISCA2, MIB1, CCDC141, MRPS14, NXF1, ATP8B2, NAA50, PKNOX2, SNAP23, KIDINS220, PPP1R18, NHEJ1, VAX1, NUFIP2, TACC2, DNAJA1, ATP6V1A, RBM44, ATP1B2, YIPF6, PNPT1, ENOPH1, RUSC1, POFUT3, PRTG, ENPP6, PXT1, MEIS1, KCNA1, MESP2, LRP6, SRP54, CCNY, NOL6, LANCL3, CD38, CAND1, FRYL, VGLL3, AAK1, TAOK1, WWTR1, TMEM164, KIF3C, DACH2, LAMA5, CEP192, DCDC2, CD40LG, SDK1, PPP1R3A, DZIP3, BORA, PATL1, MPIG6B, STK4, LYVE1, TBC1D5, KIR2DL3, HORMAD2, STAMBP, SUPT3H, PRDM16, GABRR1, KRT1, BTRC, SWT1, UBE2Q1, CSRNP3, SAMD12, CBFB, C20orf96, FBXL3, APH1A, ZNF814, ZFHX3, ATXN7, EGR3, XKR4, FNDC5, HOXA2, GPX6, TPO, ATP6AP1, SPATA6L, RCOR3, RAD1, MMP16, SLC45A2, CNOT6, FAM78B, LHX4, EXTL2, TBC1D10A, THOC2, ERO1A, SGTB, TESPA1, BTF3L4, FMN1, MTCL2, ITGAM, SFTPA2, ADAMTS2, ARFGEF2, STK24, CDC42SE1, COL12A1, CKMT2, ZNF284, ITGAV, EPHA7, POU2AF1, HIVEP1, ATG2B, IKZF4, EIF3J, KNSTRN, PLXNA4, FOXF1, C2CD3, TOPORS, ARPP21, PNMA2, ZNF208, ALKBH5, TSHZ2, LRRC15, ARPC4-TTLL3, SPRYD4, SACK1A, NTRK2, BCORL1, RAPGEF2, CHCHD2, AMIGO2, SLC4A2, DNAJC1, LDLRAP1, NOVA2, MCU, ZNF664, SLC4A1, PEX5L, CLVS1, SYT2, NFAT5, CLCN3, TNR, SUPT16H, TULP4, PRDM1, AJAP1, GCSAML, PICALM, SYPL2, PLA2G4F, RUNX1, ZNF384, PIANP, ADAMTSL5, CHSY1, TEX35, CNKSR3, RNF175, ATF7, PAX8, WIPF1, FKTN, GJC3, LSAMP, C1QL3, CHD4, HCN3, LRRC27, OCRL, NKX3-2, EPM2AIP1, FAM186B, OXSR1, CD93, PLEKHS1, CD55, HAPLN3, KLF10, HOXC10, KDELR2, RNF125, HDHD2, CERS6, TOMM20, SON, C2CD5, CS, EYA3, RSPO2, SCN8A, SREK1, SFTPA1, HDAC8, KCNN3, RPS6KA3, IL18BP, KCNJ13, CDYL2, THAP2, GPSM2, TENM1, LINGO1, ZFP91, PIM1, ZNF618, SCIMP, FHIP1A, VPS39, MARCHF8, ZNF845, STK3, ZKSCAN1, TSPAN14, PYCR2, PHACTR4, RBM28, NF1, SLC13A3, CMC1, RXRA, DIAPH1, FBP1, CHD9, SPMIP4, PAPOLB, DPH6, SACK1F, GMFB, STARD13, SLC24A2, DYNC1I1, CLUL1, BRK1, ENPEP, MECP2, ZIC5, PAK3, TPST2, NOTCH2, VSX1, COBL, CCN6, PABPC5, CHRM3, ZNF429, APOBEC4, KAT6A, CORO2A, LRRC8C, TFAM, SUPT7L, MAPKAPK5, IGDCC4, PTPRT, ERVV-1, MSL1, MS4A1, SESN1, RPRD1B, C22orf42, GPR37L1, CBL, TMEM116, ZDHHC9, CEP170, AMMECR1, SOX11, RBIS, NPNT, PPARGC1B, HEXIM1, LENG8, PRMT8, HEBP1, TRIM67, IRS2, GRIN2B, SLITRK1

Column: EC-18-0329-s003.xlsx-PWS_miRNA_validated_targets-Unnamed_36
Caption: Supporting Data 2
Genes (487): ZBTB11, RILPL1, ATP1A4, ZNF529, FFAR2, BEX2, DOCK1, OTOF, ZNF273, SPATA20, GAS2, NPFFR1, PAX2, MTRF1L, DMKN, NOTCH3, BLOC1S1, TBL3, PTCHD1, TBC1D1, MLLT6, TRIM39, OTUD5, AGRN, DMRTC1, RBM20, DYRK4, PYCR3, CBARP, NEBL, ELL2, NFIB, SLC25A38, SLC22A25, WNK1, LAMC3, CXXC4, ADAM19, CBL, ESR1, PTPN9, ELOVL2, CAMKV, GRID2, CANX, INTS14, DDAH1, ATRIP, PAK4, PPP2R5D, NAGS, EFEMP2, ARC, PPP1R1B, RNF157, RAET1E, CDR2L, E2F7, CCBE1, SNRPN, CD86, AQP2, CDCP1, CTRB2, TMEM141, NPSR1, TUSC2, TREML4, CREB3L2, PBXIP1, FAM221B, CC2D1A, WDR4, ITGAL, TCTA, SULF1, TSPY1, ATAD3C, CLK2, CCDC33, ZP1, COG6, MAFG, THSD4, SPTSSA, GPHN, PEX26, PHF21A, RAB18, TSPY2, ACBD4, USP9X, AIFM3, ILRUN, PIRT, TTC22, STMN4, APCDD1L, WWTR1, POLB, SERINC5, NOP9, MAZ, PLPPR2, LANCL2, IGSF10, CHRDL2, PMEPA1, DEDD, BOLA2B, FSCN1, CHRNB3, NCR3LG1, WBP2, FOXO4, PEX5, LRRK1, LRCH3, SYCN, DR1, NKX2-2, MEX3A, LRTM2, ALDH5A1, SGSM1, PLEK, LILRB4, KCNN3, CEP43, KCNJ15, EMILIN3, ELAPOR1, LIMD2, TMEM98, FKTN, ZFYVE26, NINJ1, SLC6A6, MAP3K3, ITGA3, DDR1, RTN4RL2, CC2D1B, RCBTB2, OSBPL7, DGCR6, AQP1, DRC5, EPO, RBM39, ERV3-1, ST3GAL3, RAVER1, MUS81, CPN2, BEX1, ADARB2, RIMS3, ATXN7L2, SLC39A10, ITPKB, UBE2M, KSR2, UBTF, ARHGAP19, STX1B, FGF1, FXYD6, MPP2, TSPAN9, CPNE6, SH2D4A, DNAJB5, CLEC2L, EEF1AKMT3, CTRC, LYRM2, NUDT3, HECTD4, PGAP3, PCYOX1L, ZNF341, CPLX3, KCNK3, KAT8, NXF3, CASC3, SLC6A3, PDZD4, SH3KBP1, DST, PFN2, ADGRA1, ATG9A, RNFT2, VANGL2, DNAJC15, COMMD2, PXN, CLVS1, PCSK7, PCDH19, UBOX5, FGF14, SIGLEC12, RERE, SLC26A4, HPS1, POLA2, C5orf47, NOTCH1, ESRRA, PIGP, MCMBP, SLC25A44, REV3L, CCNY, FAM186B, SLC13A3, AQP12B, RNH1, DOT1L, TRIM46, FBXL19, CARMIL1, BTN2A2, RGS5, JAKMIP2, FSBP, COX16, CACNB3, HEMK1, CAMK2N2, REEP4, KATNIP, OPA3, COLGALT2, ZNF266, ORMDL3, UNC5C, MXD4, TOGARAM2, ZMAT2, NRG4, USP28, TJP1, RNF44, PABPC1L2A, PRRT2, DMRTC1B, ACIN1, LY9, EIF2AK2, KRTAP3-3, EFCC1, CPNE1, DIS3L2, TRIM47, ZFAND3, LAS1L, ITSN1, TMEM229B, C2, ANKRD52, ZNF620, TSC2, UBE3B, STMN2, PRR14L, KATNAL1, SBNO2, GALNT16, NUTM2E, FZD4, SLC7A3, TMEM201, ZNF710, KDM3B, FBXW7, NCDN, PABPC1L2B, BMP2K, MYLK2, PDCD6IP, ELP6, LRWD1, OTP, GDPD5, CD99L2, PLXDC1, KANSL1, CYLD, HELLS, SFTPC, CRLF1, EML3, ONECUT2, BMPR2, MFGE8, ZNF692, CDK18, ZNF687, VRK3, OVOL1, SLC2A6, PLET1, CAMK2G, CCDC69, PRND, BAK1, CIDEA, SLC35F1, FDX2, AMIGO3, PYGO2, LNPK, KCTD15, DUT, SEMA3F, CCDC27, DBH, RORA, ZNF736, KDM2A, STK25, TOMM34, EIF1AD, TRUB2, PEAR1, PRAMEF7, SPINT1, MMP24, AP2A1, ANKRD44, DCHS1, GSKIP, WNT3, MROH7, GPR62, B3GNT9, ABL2, CNNM2, GALNT14, COL1A1, CASP10, PPTC7, RAB7A, SZRD1, AMZ1, UPP2, SMG7, SLCO2A1, TTLL3, FASTK, ZNF41, SMARCC1, ZNFX1, ABI2, EYA4, RAP1GAP, SLC50A1, METTL27, KBTBD3, TSHZ2, TRAPPC1, TBCD, DRD2, JAK3, PLEKHO2, NDUFA1, APEX2, HIVEP3, ANKH, NAV1, MAP4K1, ZNF81, DNASE1, PODN, TMEM132E, DPPA4, NIPSNAP1, IP6K2, TBC1D22A, IFITM10, SLC9A5, SNED1, NATD1, KCNH3, GAS2L1, RNF31, RELL2, C1orf226, TMEM63C, ARPC4-TTLL3, ZDHHC8, NYNRIN, CS, MTCL2, NALF2, HAPLN3, CYP2C8, PSD3, BCL6, ENPP1, SCIMP, JPH4, NFIC, SH3PXD2A, TNPO1, SETD1B, VAMP5, ZNF740, RORB, LHPP, KIF21B, IFNA1, DNPEP, SH3BP2, HAP1, ZNF716, MARK2, MAP4K2, CNTROB, TADA2B, MARCKSL1, MEF2D, HSPB6, RNF130, CDH20, TFE3, PRAMEF1, ATOX1, MAPK8IP2, SLC9A8, CD37, NSFL1C, ZNF277, B4GALT2, AFF1, TPBGL, TARS2, LTBP3, ZC4H2, CDV3, AHDC1, JADE2, LRP5, ACTMAP, RTL8C, ACTR1B, TNRC6B, RASA4, EID2, FOXRED2, FBXL12, CSF3, SIPA1L3, QSOX1, SAMD4B, TSPAN11, RC3H1, CCL22, TUBGCP4, DIRAS1, TMEM231, BMP1, ADRA2B, TRIB3, SCAP, LRRC14, EML2, TNS4, AP5B1, COG4, LRRC20, KIR3DL2, DAPK3, GMPPB, GLYCTK, IL22, LRP8, TSPAN33, RALGPS1, ZNF675, POLR3GL, WIPF2, KMT2C
